Paper: PMC10023752
Gene lists read by software from the paper's tables and supplementary files (Rummagene). Names were converted to human gene symbols, whatever the organism studied; row order is not kept.

Column: 11154_2023_Article_9784.nxml--Gene
Caption: congenital adrenal hyperplasia (CAH), a group of adrenal disorders related to steroidogenic enzyme deficiencies [**2**]  Genetic causes of primary adrenal insufficiencyMC2RMRAPStARCYP11A1HSD3B2CYP21A2CYP11B1CYP17A1PORNNTGPX1PRDX3TXNRD2LIPADHCR7MTPABCG5, ABCG8ABCD1PEX1SGPL1mtDNA deletionPHYHMCM4AAASAIRENROB1 (DAX1)CDKN1CSAMD9NR5A1
Genes (24): PHYH LIPA POR MC2R PRDX3 TXNRD2 GPX1 CYP21A2 NNT DHCR7 SGPL1 AAAS CYP17A1 NR5A1 MRAP PEX1 HSD3B2 MCM4 AIRE CYP11B1 CYP11A1 CDKN1C ABCD1 SAMD9
